Source: Rummagene, which extracts columns of genes from supplementary tables. Genes are given as human symbols even where the study used another organism, and not in the table's order.

Genes (5): WNT3, NKAPL, PGBD1, ZKSCAN4, NSF
Column: Data_Sheet_1.pdf-4-RP5-874C20_3
Caption: B2. The details of GWAS data sets used in this study are summarized in **Supplementary Table S1**  Click here for additional data file

Paper: PMC10328439
